Paper: PMC9984524
Source: Rummagene, which extracts columns of genes from supplementary tables. Genes are given as human symbols even where the study used another organism, and not in the table's order.

Column: 41598_2023_30624_MOESM2_ESM.xlsx-Table_S3-Unnamed_1
Caption: patients were selected for this study, and their characteristics are summarized in Supplementary Table **S1**  Supplementary Information 2
Genes (14): NOTCH1, PIK3CA, FBXW7, EGFR, CDKN2A, PTEN, FLT3, TP53, VHL, NRAS, SMAD4, SMARCB1, ABL1, ATM

Column: 41598_2023_30624_MOESM2_ESM.xlsx-Table_S4-Supplementary_Table_S4_Fraction_of_actionable_mutations_linked_to_molecular_targeted_drugs_in_ASCC_between_Japanese_and_GENIE_cohorts
Caption: patients were selected for this study, and their characteristics are summarized in Supplementary Table **S1**  Supplementary Information 2
Genes (17): ATM, CDK12, TSC2, BRIP1, BRCA2, BRCA1, FGFR3, ERBB2, MAP2K1, BARD1, AKT1, KRAS, NRAS, PTCH1, TSC1, PALB2, PIK3CA

Column: 41598_2023_30624_MOESM2_ESM.xlsx-Table_S5-Unnamed_2
Caption: patients were selected for this study, and their characteristics are summarized in Supplementary Table **S1**  Supplementary Information 2
Genes (112): BRCA1, B2M, CREBBP, ATR, FANCA, BRAF, PMS2, HLA-A, NCOR1, INPP4B, KRAS, ERBB3, SMAD4, FANCC, BRIP1, MAP2K1, ZFHX3, SUZ12, JAK2, MLH1, RYBP, KDM6A, ERCC4, ASXL1, NFKBIA, BRCA2, ERCC5, TSC2, NF2, ARID1B, KMT2C, KDM5C, MAP3K1, PBRM1, CDKN2A, KEAP1, NOTCH4, AMER1, CASP8, SDHAF2, MED12, PIK3CA, HLA-B, NF1, DICER1, CDK12, RB1, RIT1, TP63, FGFR3, PTEN, ATRX, DIS3, MAPK1, SMARCA4, FLT3, NOTCH1, NBN, FANCD2, TP53, ERBB2, TGFBR2, PMS1, U2AF1, FAT1, TET2, KMT2D, ATM, PHF6, PTCH1, RAD50, PDPK1, FLT4, MTOR, EZH2, RUNX1, ID3, CIC, PIK3R2, CTNNB1, PTPRT, SH2B3, STK11, SLX4, PIK3R1, FAS, PALB2, NSD1, NTRK1, ERF, EP300, EPHA3, BLM, INPPL1, SOX9, LATS1, SESN1, AKT1, CYLD, TSC1, NOTCH2, NFE2L2, BARD1, EED, CTCF, APC, FBXW7, NPM1, PRKN, STAG2, NRAS, BAP1
